Paper: PMC3573709
Source: Rummagene, which extracts columns of genes from supplementary tables. Genes are given as human symbols even where the study used another organism, and not in the table's order.

Column: ijmm-29-04-0519.nxml--Symbol
Caption: 15 NFY-correlated genes showing relatively close associations with NFY genes in the interaction network (**Table V**)  List of genes in subnets 1 and 2 that were positively associated with the NFY-correlated genesGenes in subnet 1ASPMCPSF6FBXO5HAT1MCM2MDC1MSH2MSH6NUP153ORC2LRFC3SS18TDGTRIM37UNGGenes in subnet 2CBX1DEKLSM2NASPPAIP1RIT1SNRPETUBBUPF2
Genes (24): ASPM, CBX1, CPSF6, DEK, FBXO5, HAT1, LSM2, MCM2, MDC1, MSH2, MSH6, NASP, NUP153, ORC2, PAIP1, RFC3, RIT1, SNRPE, SS18, TDG, TRIM37, TUBB, UNG, UPF2
